Paper: PMC12321385
Gene lists read by software from the paper's tables and supplementary files (Rummagene). Names were converted to human gene symbols, whatever the organism studied; row order is not kept.

Column: jci-135-187992-s134.pdf-0-Marker
Genes (17): CD38, KLRK1, NCR3, CD19, KLRF1, LILRB1, CXCR5, NCAM1, CD69, EOMES, CD33, KLRG1, CD8A, KLRD1, B3GAT1, CCR6, KLRB1
